Paper: PMC12061686
Source: Rummagene, which extracts columns of genes from supplementary tables. Genes are given as human symbols even where the study used another organism, and not in the table's order.

Column: fimmu-16-1550660.nxml-Table_2-Cytokine
Genes (11): CCL11, CCL2, CCL3, CX3CL1, CXCL12, IL10, IL15, IL17A, IL2, IL4, IL6

Column: fimmu-16-1550660.nxml-Table_3-Chemokine
Genes (6): CCL11, CCL2, CCL3, CX3CL1, CXCL1, CXCL12
